Paper: PMC7953047
Gene lists read by software from the paper's tables and supplementary files (Rummagene). Names were converted to human gene symbols, whatever the organism studied; row order is not kept.

Column: DataSheet_1.docx-0-TAAs; fonc-11-637871.nxml--TAAbs
Caption: as potential markers in GC. The basic characteristics of 11 TAAs were shown in **Table S1**  Click here for additional data file
Genes (11): RGS4 TMEM243 RAC1 PTP4A1 SRARP F8 RHOG MFGE8 RRAS2 INPP5A NRAS
